Paper: PMC11292917 (part 1 of 3)
Source: Rummagene, which extracts columns of genes from supplementary tables. Genes are given as human symbols even where the study used another organism, and not in the table's order.

Column: 10020_2024_880_MOESM1_ESM.xlsx-sheet2-STRING-preferredName
Genes (102): ABCC1 ACACA ADAM10 ADORA1 ADRB1 APEX1 APLNR ATG4B AXL BLM BMP2K C5AR1 CAMKK2 CAPN1 CDC25B CDC25C CDK5 CDK5R1 CHRM1 CHRM2 CHRM4 CHRM5 CHUK CNRIP1 CSNK2B CTSD CTSG CTSL CYP3A4 CYSLTR2 DPP9 DRD2 DUSP3 ELF4 EPHA4 F13A1 FKBP1A FPR1 FPR2 FPR3 GCK GHSR GLRA1 GPR35 HDAC10 HDAC11 HDAC4 HDAC5 HDAC7 HDAC8 HIF1A HPGD HRH3 HSP90AA1 IDE ITK KIF11 KLK7 LGALS3 LNPEP MAP2K2 MAPKAPK2 MARK4 MDM4 MELK NFE2L2 NFKB1 NOX1 NR3C2 NTRK3 NTSR2 P2RY12 PDE3A PDE7A PKN1 PKN2 PRKAA1 PRSS1 PSMB1 PTGS1 PTPN2 QRFPR RORB S1PR4 S1PR5 SERPINB2 SERPIND1 SLC2A1 SLC5A1 SLC6A5 SPHK1 STING1 TAOK3 TDP1 TFPI TGFBR2 TLR8 TMPRSS6 TOP1MT TRIM24 UBA2 WDR5

Column: 10020_2024_880_MOESM2_ESM.xlsx-sheet2-string-90_CI_active-Unnamed_4
Genes (49): ABCC1 ACACA ACHE ADA ADRA2A CA12 CA14 CA2 CA5B CA9 CECR2 CHRM1 CTSK CXCR1 DHFR2 DPP4 F7 FASN GPR35 GRIN2D GRM2 HSP90AA1 HTR1B IL2 IMPDH2 ITGA4 LGALS3 LRTOMT MC1R MC3R P2RY2 PARP2 PDE4B PDF PIK3CD PLG PLK1 PTK6 PTPN1 PTPN2 QPCTL S1PR2 SCN3A SIRT2 SLC6A5 TACR2 USP7 XRCC6 YES1

Column: 10020_2024_880_MOESM3_ESM.xlsx-6bK_targeted_genes-Homo_sapiens-IDE
Genes (142): ABCC1 ACACA ACHE ADA ADAM10 ADORA1 ADRA2A ADRB1 APEX1 APLNR ATG4B AXL BLM BMP2K C5AR1 CA12 CA14 CA2 CA5B CA9 CAMKK2 CAPN1 CDC25B CDC25C CDK5 CDK5R1 CECR2 CHRM1 CHRM2 CHRM4 CHRM5 CHUK CNRIP1 CSNK2B CTSD CTSG CTSK CTSL CXCR1 CYP3A4 CYSLTR2 DHFR2 DPP4 DPP9 DRD2 DUSP3 ELF4 EPHA4 F13A1 F7 FASN FKBP1A FPR1 FPR2 FPR3 GCK GHSR GLRA1 GPR35 GRIN2D GRM2 HDAC10 HDAC11 HDAC4 HDAC5 HDAC7 HDAC8 HIF1A HPGD HRH3 HSP90AA1 HTR1B IL2 IMPDH2 ITGA4 ITK KIF11 KLK7 LGALS3 LNPEP LRTOMT MAP2K2 MAPKAPK2 MARK4 MC1R MC3R MDM4 MELK NFE2L2 NFKB1 NOX1 NR3C2 NTRK3 NTSR2 P2RY12 P2RY2 PARP2 PDE3A PDE4B PDE7A PDF PIK3CD PKN1 PKN2 PLG PLK1 PRKAA1 PRSS1 PSMB1 PTGS1 PTK6 PTPN1 PTPN2 QPCTL QRFPR RORB S1PR2 S1PR4 S1PR5 SCN3A SERPINB2 SERPIND1 SIRT2 SLC2A1 SLC5A1 SLC6A5 SPHK1 STING1 TACR2 TAOK3 TDP1 TFPI TGFBR2 TLR8 TMPRSS6 TOP1MT TRIM24 UBA2 USP7 WDR5 XRCC6 YES1

Column: 10020_2024_880_MOESM4_ESM.xlsx-sheet2-relevance_score_1-Gene_Symbol
Genes (2463): A2M AAAS AARD AARS1 AASS ABCA1 ABCB1 ABCB11 ABCB7 ABCC1 ABCC2 ABCC3 ABCC6 ABCC8 ABCC9 ABCD1 ABCF2 ABCG1 ABCG5 ABCG8 ABL1 ACADM ACADVL ACAN ACD ACE ACE2 ACKR3 ACP1 ACP5 ACSL1 ACTA1 ACTA2 ACTB ACTMAP ACVR1 ACVR1B ACVR2A ACVR2B ACVRL1 ADA2 ADAM10 ADAM15 ADAM17 ADAM8 ADAM9 ADAMTS1 ADAMTS13 ADAMTS15 ADAMTS2 ADAMTS20 ADAMTS3 ADAMTS4 ADAMTS5 ADAMTS6 ADAMTS7 ADAMTS8 ADAMTS9 ADAMTSL1 ADAMTSL2 ADAMTSL4 ADAR ADCY10 ADD1 ADH1B ADIPOQ ADIPOR1 ADIPOR2 ADM ADM2 ADNP ADORA1 ADORA2B ADORA3 ADPRH ADRA1B ADRA2B ADRB2 AEBP1 AFF3 AGER AGK AGPS AGRN AGT AGTR1 AGXT AHCY AHSG AIF1 AIFM1 AJAP1 AKT1 AKT2 AKT3 ALB ALDH1A1 ALDH1L1 ALDH2 ALG12 ALG8 ALK ALMS1 ALOX12 ALOX15 ALOX5 ALPL ALPP ALS2 ALX1 ALX3 ALX4 AMBN AMBP AMBRA1 AMH AMN AMPD1 AMPD3 AMTN ANAPC1 ANG ANGPT1 ANGPT2 ANGPTL2 ANGPTL3 ANGPTL4 ANK1 ANK2 ANK3 ANKH ANKLE2 ANKRD11 ANKRD17 ANKRD26 ANO10 ANO5 ANOS1 ANXA1 ANXA11 ANXA13 ANXA2 ANXA5 ANXA6 AOC3 AP1S1 AP3B1 APAF1 APC APEX1 APOA1 APOA4 APOA5 APOB APOC1 APOC3 APOE APOH APOL1 APP APTX AR ARCN1 AREG ARF1 ARF3 ARG1 ARID1B ARID2 ARMC5 ARNT ARRB1 ARRB2 ARSA ARSB ARSG ARSH ARSK ARTN ARX ASAH1 ASAH2 ASCC1 ASH1L ASPA ASPH ASPM ASPN ASS1 ASXL1 ATF2 ATF4 ATF6 ATG13 ATG14 ATG7 ATL1 ATOH1 ATOX1 ATP13A2 ATP1A2 ATP2A2 ATP2B1 ATP2B4 ATP6V0A2 ATP6V1E1 ATP7A ATP7B ATRAID ATRIP ATRX AURKA AUTS2 AVP AVPR2 AXIN1 AZU1 B2M B3GALT4 B3GALT6 B3GLCT B4GALT6 B4GAT1 BABAM2 BAX BBIP1 BBS1 BBS10 BBS4 BCKDHB BCL10 BCL11B BCL2 BCL2L1 BCR BDKRB1 BDKRB2 BDNF BEAN1 BGLAP BGN BHLHA9 BICD2 BIRC5 BMI1 BMP1 BMP10 BMP15 BMP2 BMP3 BMP4 BMP6 BMP7 BMPR1A BMPR2 BNIP1 BPI BRAF BRCA1 BRCA2 BRD4 BRF1 BRINP3 BRMS1 BRWD3 BSG BSND BTD BUB1B C10orf90 C19orf67 C1QTNF5 C2CD3 C3 C4A CA10 CA12 CA2 CACNA1C CACNA1D CACNA1H CACNA2D1 CALB1 CALCA CALCR CALCRL CALM3 CAMK2A CAMK4 CAMP CAND1 CANT1 CANX CAPZB CARD14 CARD9 CARHSP1 CARM1 CASK CASP1 CASP2 CASP3 CASP8 CASP9 CASR CAST CAT CAV1 CAV3 CBL CBLB CBLN2 CBS CBX3 CBX5 CC2D2A CC2D2B CCBE1 CCDC134 CCDC33 CCDC47 CCDC6 CCDC85B CCL11 CCL18 CCL2 CCL20 CCL3 CCL4 CCL5 CCN1 CCN2 CCN3 CCN4 CCN6 CCNA2 CCNB1 CCNB2 CCND1 CCNG1 CCR1 CCR2 CCR3 CCR5 CCR7 CCR8 CD163 CD248 CD27 CD2AP CD34 CD36 CD38 CD40 CD40LG CD44 CD55 CD59 CD68 CD79A CD83 CDC45 CDC5L CDC6 CDC7 CDH1 CDH11 CDH13 CDH2 CDH23 CDH5 CDK1 CDK4 CDK5 CDK5RAP2 CDK5RAP3 CDK6 CDK9 CDKAL1 CDKN1A CDKN1B CDKN1C CDKN2A CDKN2B CDKN3 CDT1 CDX2 CEACAM1 CEACAM5 CEBPA CEBPB CELF1 CEMIP2 CEP120 CEP128 CEP135 CEP152 CEP19 CEP290 CEP63 CERS6 CES1 CETN3 CETP CFDP1 CFTR CGA CGAS CGB3 CGB5 CHAT CHD2 CHD4 CHD7 CHEK1 CHEK2 CHGA CHI3L1 CHIT1 CHKA CHKB CHPF CHRD CHRM2 CHST11 CHST12 CHST14 CHST15 CHST2 CHST3 CHST6 CHST7 CHUK CIITA CILK1 CIT CITED2 CKAP5 CKB CKMT1B CKMT2 CLCF1 CLCN1 CLCN3 CLCN4 CLCN7 CLCNKA CLCNKB CLDN5 CLEC16A CLEC2D CLEC4A CLN3 CLN5 CLN6 CLN8 CLNK CLPS CLTA CLU CNN1 CNR2 CNTF CNTLN CNTN5 CNTNAP2 COG2 COG4 COL10A1 COL11A1 COL11A2 COL12A1 COL14A1 COL18A1 COL1A1 COL1A2 COL20A1 COL2A1 COL3A1 COL4A1 COL4A2 COL4A3 COL4A4 COL4A5 COL5A1 COL5A2 COL6A1 COL6A2 COL6A3 COL9A1 COL9A2 COL9A3 COLEC10 COMP COMT COPB2 COPS3 COQ3 COQ4 COQ5 COQ6 COQ7 COQ8A COQ9 CORIN COX4I1 COX4I2 COX5A CP CPA6 CPAP CPQ CPT1A CPT2 CPVL CR2 CRABP2 CRADD CRAT CRB2 CREB1 CREBBP CRH CRHR1 CRHR2 CRIPTO CRKL CRP CRPPA CS CSF1 CSF1R CSF2 CSF2RB CSF3 CSF3R CSGALNACT1 CSH1 CSH2 CSMD1 CSMD3 CSN1S1 CSNK2A1 CSPP1 CSTA CTBS CTC1 CTNNA1 CTNNA2 CTNNA3 CTNNB1 CTNND2 CTNS CTSA CTSB CTSD CTSK CTSL CX3CL1 CX3CR1 CXADR CXCL10 CXCL12 CXCL8 CXCR3 CXCR4 CYB5A CYBA CYBB CYCS CYGB CYLD CYP11A1 CYP11B1 CYP11B2 CYP17A1 CYP19A1 CYP1A1 CYP1A2 CYP1B1 CYP21A2 CYP24A1 CYP26C1 CYP27A1 CYP27B1 CYP2C19 CYP2C9 CYP2D6 CYP2R1 CYP3A4 CYP3A7 CYP51A1 CYP7A1 DAG1 DAPK1 DAZ1 DBH DCC DCD DCN DDB2 DDHD1 DDHD2 DDIT4 DDR2 DDRGK1 DDX1 DDX3X DDX41 DECR1 DEDD DES DGAT1 DGCR2 DGCR8 DGKB DHCR7 DHFR DHH DICER1 DIO2 DIS3 DIS3L DKC1 DKK1 DKK3 DLG2 DLK1 DLL3 DLL4 DLX2 DLX5 DLX6 DMBT1 DMD DMGDH DMP1 DNA2 DNAH8 DNAH9 DNAI2 DNAJB11 DNAJB6 DNAJC21 DNAJC3 DNAJC5 DNASE1L3 DNASE2 DNM3 DNMT1 DNMT3A DNMT3B DNPEP DOK7 DONSON DPAGT1 DPF2 DPH2 DPM3 DPP4 DRAP1 DRD2 DRD4 DROSHA DSE DSPP DSTYK DTNB DTNBP1 DUOX2 DUSP19 DUSP5 DUSP6 DVL1 DVL2 DVL3 DYM DYNC2H1 DYNC2I2 DYNLT2B DYSF E2F1 E2F4 E2F5 E2F7 EBP ECE1 EDA EDN1 EDN3 EDNRA EDNRB EED EEF2 EFEMP1 EFEMP2 EFL1 EFNA5 EGF EGFR EGR2 EHBP1L1 EHHADH EHMT1 EHMT2 EID3 EIF2AK1 EIF2AK2 EIF2AK3 EIF2AK4 EIF2S1 EIF2S3 EIF3B EIF3H EIF4B EIF4E EIF5 EIF6 ELANE ELAVL3 ELN ELOF1 EMD EMG1 EMILIN1 ENAM ENG ENPP1 ENTPD1 EP300 EP400 EPAS1 EPG5 EPHB4 EPO EPOR EPRS1 ERAP1 ERBB2 ERBB4 ERC1 ERCC2 ERCC3 ERCC6L2 ERGIC1 ERN1 ESCO1 ESCO2 ESM1 ESR1 ESR2 ESRRA ESYT2 ETS1 ETS2 ETV1 ETV6 EVA1A EVC2 EWSR1 EXO1 EXOC1 EXOC4 EXOSC1 EXOSC10 EXOSC2 EXOSC3 EXOSC4 EXOSC5 EXOSC6 EXOSC7 EXOSC8 EXOSC9 EXT1 EXT2 EXTL1 EXTL2 EXTL3 EYA1 EYA4 EZH1 EZH2 EZR F10 F2 F2R F2RL1 F2RL2 F3 F5 F8 F9 FA2H FABP2 FABP3 FABP4 FADD FAF2 FAM20A FAM20C FAN1 FANCA FANCB FANCD2 FANCG FANCM FAP FAS FASN FAT1 FAT4 FAU FBF1 FBL FBLN1 FBLN2 FBLN5 FBN1 FBN2 FBN3 FBXO4 FDPS FDX2 FERMT2 FERMT3 FEZ2 FGA FGB FGD4 FGF1 FGF10 FGF13 FGF14 FGF18 FGF19 FGF2 FGF23 FGF3 FGF4 FGF7 FGF8 FGF9 FGFR1 FGFR2 FGFR3 FGFR4 FGFRL1 FGG FGR FHIT FHL1 FIBP FIGN FKBP14 FKBP1A FKBP4 FKBP5 FKRP FLNA FLNB FLNC FLT1 FLT3 FLT3LG FLT4 FMOD FMR1 FN1 FNDC5 FOS FOSL1 FOXA1 FOXC1 FOXE1 FOXJ1 FOXL1 FOXO1 FOXO3 FREM1 FRS2 FRZB FSHR FST FSTL1 FTO FUCA1 FUCA2 FURIN FXN FZD2 FZD4 FZD5 FZD7 FZD8 G6PD GAA GAL GALC GALNS GALNT3 GANAB GAPDH GAST GATA1 GATA2 GATA3 GBA1 GBA2 GC GCG GCKR GDF11 GDF15 GDF2 GDF5 GDI1 GDNF GFAP GFI1 GFM1 GFPT1 GFRA1 GGPS1 GGT1 GH1 GHR GHRH GHRL GHSR GINS1 GJA1 GJA4 GJB1 GJB2 GJB6 GLA GLB1 GLI1 GLI2 GLI3 GLP1R GLRX5 GLS GLYAT GMNN GMPPB GNA13 GNAI1 GNAQ GNAS GNB3 GNE GNPTAB GNPTG GNRH1 GNRHR GNS GOLGA1 GOLGA2 GOLGA6L2 GOLIM4 GOLPH3 GORASP1 GP1BA GP1BB GP2 GPC3 GPC5 GPER1 GPNMB GPR26 GPR33 GPT GPX1 GPX4 GRB10 GREM1 GREM2 GRHL3 GRIN1 GRK2 GRM7 GRN GSDME GSK3B GSR GSTM1 GSTP1 GSTT1 GTF2E2 GUSB GYPA H1-2 H1-3 H1-4 H2AC18 H2AC20 H2AZ1 H2AZ2 H2BC21 H3-3B H3-4 H3C12 H3C13 HABP2 HACE1 HAMP HAPLN1 HAX1 HBA1 HBB HBEGF HBG2 HBS1L HBZ HDAC2 HDAC3 HDAC4 HDAC7 HDAC8 HDAC9 HDHD2 HECTD4 HEMGN HES1 HESX1 HEY2 HFE HGD HGF HGSNAT HIBCH HIC1 HIF1A HIRA HK2 HLA-A HLA-B HLA-DRB1 HMBS HMGA1 HMGB1 HMGB2 HMGCR HMMR HMOX1 HNF1A HNF1B HNRNPA1 HNRNPA2B1 HNRNPH1 HNRNPK HNRNPR HOXA10 HOXA11 HOXA13 HOXA5 HOXA9 HOXB1 HOXB4 HOXB9 HOXC10 HOXD11 HOXD12 HOXD13 HOXD3 HOXD9 HPD HPSE HPX HRAS HRH1 HRH2 HSD11B1 HSD11B2 HSD17B1 HSD17B2 HSD17B4 HSD3B1 HSD3B2 HSP90AA1 HSP90AB1 HSP90B1 HSPA1A HSPA1B HSPA4 HSPA5 HSPA9 HSPB2 HSPD1 HSPG2 HTR1A HTR2A HTR2B HTR2C HTR3A HTRA1 HTT HYAL1 HYCC1 HYDIN HYOU1 IAPP IARS2 IBSP ICAM1 ID1 ID2 IDE IDH1 IDS IDUA IER3IP1 IFI27 IFIH1 IFIT1 IFNA1 IFNA2 IFNAR1 IFNAR2 IFNB1 IFNG IFNGR1 IFNGR2 IFNL1 IFNLR1 IFT122 IFT140 IFT43 IFT54 IFT57 IFT81 IGF1 IGF1R IGF2 IGF2R IGFBP1 IGFBP2 IGFBP3 IGFBP4 IGFBP5 IGFBP6 IGFBP7 IGSF3 IHH IKBKB IKBKG IKZF1 IL10 IL11 IL12A IL12B IL12RB2 IL15 IL17A IL17F IL17RA IL17RC IL18 IL18R1 IL18RAP IL1A IL1B IL1R1 IL1R2 IL1RAP IL1RAPL1 IL1RAPL2 IL1RN IL2 IL21 IL21R IL23R IL2RA IL3 IL33 IL34 IL4 IL5 IL5RA IL6 IL6R IL6ST IL7 IL9 IMMP2L INCENP INHBA INPP5K INS INSR IRAK1 IRAK3 IRAK4 IRF1 IRF2 IRF3 IRF6 IRF9 IRS1 IRX1 ISCA1 ISCA2 ISG15 ITGA1 ITGA2B ITGA4 ITGA5 ITGAM ITGAV ITGB1 ITGB2 ITGB3 ITGB6 ITLN1 ITM2B ITPA JAG1 JAGN1 JAK1 JAK2 JAK3 JAM2 JUN KAT2B KAT5 KAT6B KAT8 KAZALD1 KCNC3 KCNJ1 KCNJ11 KCNJ16 KCNJ2 KCNJ8 KCNK3 KCNMA1 KCNQ3 KCTD7 KDM2B KDM3B KDM6A KDM6B KDR KIAA0753 KIAA1549 KIF14 KIF1A KIF21B KIF22 KIF3A KIF5C KIF7 KIFBP KISS1R KIT KITLG KL KLF10 KLF2 KLF6 KLHDC2 KLK3 KLK4 KMT2A KMT2C KMT2D KMT5B KNG1 KNL1 KPNB1 KRT18 KRT8 L3MBTL3 LAMA2 LAMA5 LAMB2 LAMC3 LAMP1 LAMP2 LARGE1 LBR LCN2 LDLR LEF1 LEP LEPR LGALS3 LGI1 LGR4 LGR5 LHCGR LHX4 LIF LIFR LINGO2 LIPA LIPC LIPE LIPG LMBR1 LMBRD1 LMBRD2 LMNA LMX1B LNPK LOX LPA LPL LPXN LRG1 LRP1 LRP2 LRP5 LRP6 LRP8 LRPAP1 LRPPRC LRRC7 LRRK2 LRWD1 LSG1 LSM11 LSM2 LTA LTA4H LTBP1 LTBP2 LTBP3 LTBP4 LTF LUM LYRM7 LYVE1 LZTS1 M6PR MACROD2 MAD2L1 MADD MAGI2 MAML3 MAN1B1 MAN2A1 MAN2B1 MAN2B2 MAN2C1 MANBA MANF MAP1LC3A MAP2 MAP2K1 MAP2K2 MAP3K1 MAP3K11 MAP3K14 MAP3K20 MAPK1 MAPK10 MAPK14 MAPK3 MAPK8 MAPT MARCHF8 MARCKS MARCO MATN1 MATN3 MAX MB MBD3L5 MBL2 MBP MBTPS1 MC2R MC4R MCAM MCHR1 MCM10 MCM3 MCM4 MCM5 MCM6 MCM7 MCOLN1 MCPH1 MDK MDM2 MEAK7 MECOM MECP2 MED11 MED15 MED22 MED30 MEF2A MEF2C MEF2D MEFV MEGF11 MEGF8 MELTF MEN1 MEOX1 MEPE MET METTL14 MFAP5 MFGE8 MFSD8 MGAM MGP MID1 MIF MITF MKRN2 MKRN2OS MKS1 MME MMP1 MMP10 MMP12 MMP13 MMP14 MMP2 MMP20 MMP3 MMP7 MMP8 MMP9 MMRN1 MMUT MORC2 MPDU1 MPL MPO MPZ MR1 MRAP MRE11 MRPL28 MRPS34 MRTO4 MSH6 MSRA MSTN MSTO1 MSX1 MSX2 MT-CO1 MTAP MTG2 MTHFR MTHFS MTHFSD MTMR2 MTOR MTREX MTUS2 MUC1 MUS81 MYB MYBL2 MYC MYD88 MYF5 MYF6 MYH11 MYH14 MYH2 MYH7 MYH9 MYLK MYO16 MYO5A MYO7A MYO9A MYOCD MYOD1 MYOG MYT1L NAA50 NAALAD2 NAB1 NAGA NAGLU NAMPT NANS NBAS NCOA1 NCOA2 NCOA3 NCOA6 NCOR2 NDUFAB1 NEB NEFH NEFL NEK1 NEK9 NES NEU1 NEUROD1 NF1 NFAT5 NFATC1 NFATC2 NFE2L2 NFIB NFIC NFKB1 NFKBIA NFKBIB NFKBIZ NGF NGFR NHP2 NHS NIP7 NIPBL NKX3-1 NKX3-2 NLRC5 NLRP1 NLRP3 NMD3 NME1 NME8 NMNAT1 NMU NOG NOL9 NOP10 NOS1 NOS2 NOS3 NOTCH1 NOTCH2 NOTCH3 NOX4 NPAS3 NPC1 NPC2 NPHP1 NPHS1 NPHS2 NPPA NPPB NPPC NPR2 NPR3 NPTX1 NPY NR1D1 NR1H2 NR1H4 NR1I3 NR2F2 NR3C1 NR3C2 NR4A1 NR4A2 NR4A3 NR5A1 NR5A2 NRCAM NRF1 NRG1 NRP1 NRTN NSD1 NSD2 NSMCE2 NT5E NTAN1 NTF3 NTN1 NTRK1 NTRK2 NTRK3 NUDT6 NUTM1 NXN OBSL1 OCRL OFD1 OGA OGDH OLIG2 OLR1 OPCML OPN1LW OPRM1 OR4D6 ORC1 ORC3 ORC4 ORC5 ORC6 OSBPL9 OSM OSTM1 OTUD5 OXT P2RX1 P2RX3 P2RX4 P2RX7 P2RY12 P3H2 P3H4 P4HA1 P4HA2 P4HA3 P4HB PACRG PACSIN3 PAEP PAFAH1B1 PAG1 PAH PAK4 PALB2 PAM PAMR1 PANX1 PAPLN PAPPA PAPPA2 PARK7 PARP1 PAX1 PAX3 PAX5 PAX6 PAX7 PAX8 PBX1 PCBP2 PCDH15 PCDH20 PCK2 PCNA PCNT PCSK5 PCSK9 PCYT1A PDCD1 PDCD4 PDCD6IP PDE10A PDE11A PDE3A PDE4D PDGFB PDGFRA PDGFRB PDHA1 PDIA2 PDLIM5 PDLIM7 PDP1 PDPN PDYN PDZK1 PECAM1 PEPD PER1 PER2 PER3 PERP PES1 PEX1 PEX14 PEX2 PF4 PFAS PFDN5 PFN1 PGF PGK1 PGR PHACTR1 PHEX PHF21A PHLDB1 PI4K2B PI4KA PIEZO2 PIGB PIGK PIGN PIGT PIGU PIK3C2A PIK3C3 PIK3CG PINK1 PISD PITRM1 PITX1 PITX2 PKD2 PKHD1 PKN2 PLA2G10 PLA2G2A PLA2G6 PLAT PLAU PLAUR PLCB3 PLCB4 PLCG1 PLEKHG5 PLG PLIN1 PLN PLOD1 PLOD2 PLOD3 PLS3 PMM2 PMP22 PNPLA8 PNPT1 POC1A POLE2 POLG POLI POLR1A POLR1B POLR1C POLR1D POMC POMGNT2 POMT1 PON1 PON2 POP4 POP5 PORCN POSTN POU1F1 POU2F1 PPARA PPARD PPARG PPARGC1A PPARGC1B PPBP PPCDC PPFIA2 PPIB PPP1R12A PPP1R14A PPP1R27 PPP3R1 PPT1 PRDM5 PREPL PREX1 PRG4 PRICKLE1 PRIMPOL PRKAA1 PRKAR1A PRKCA PRKCB PRKCE PRKCQ PRKCZ PRKD1 PRKDC PRKG1 PRKN PRL PRLR PROC PROCR PROM1 PROP1 PROS1 PRPF31 PRPF4 PRPF6 PRPF8 PRPSAP1 PRSS56 PSAP PSEN1 PSEN2 PSMA7 PSMC3 PSMG2 PSPH PSTPIP1 PTBP2 PTCH1 PTDSS1 PTEN PTGDR PTGER2 PTGER4 PTGIR PTGIS PTGS1 PTGS2 PTH PTH1R PTHLH PTK2B PTN PTPA PTPN6 PTPN9 PTPRC PTPRD PTPRJ PTPRZ1 PTX3 PUF60 PUM1 PXT1 PYCR1 PYGM PYY RAB10 RAB18 RAB23 RAB27A RAB29 RAB33A RAB3A RAB3GAP1 RAB3GAP2 RAB43 RAB6A RAB8A RABGAP1 RAC1 RAD21 RAD51 RAP1A RARG RARRES2 RASA1 RASAL3 RASGRP1 RASIP1 RASSF1 RB1 RBBP4 RBBP7 RBBP8 RBL1 RBL2 RBM14-RBM4 RBM7 RBM8A RBP4 RECQL4 RELA RELB REN RET RETN RFC4 RFX6 RGMA RGS14 RGS2 RGS5 RGS8 RHO RHOA RIF1 RIGI RIMBP3 RIMBP3B RIMS1 RINT1 RIPK1 RNASE3 RNASEH2A RNASEH2B RNASEH2C RND3 RNF213 RNF225 RNPC3 RNPS1 ROBO2 ROR2 RORA RP9 RPGR RPH3A RPL10 RPL11 RPL13 RPL15 RPL22 RPL26 RPL29 RPL3 RPL31 RPL35A RPL38 RPL5 RPL6 RPS10 RPS14 RPS15 RPS15A RPS17 RPS19 RPS20 RPS24 RPS26 RPS27 RPS27A RPS28 RPS29 RPS3 RPS4X RPS6KA3 RPS6KA5 RPS6KB1 RREB1 RRM2B RSL24D1 RTEL1 RUBCN RUNX1 RUNX2 RUNX3 RXRA RXRB RYR1 RYR2 S100A1 S100A11 S100A2 S100A6 S100A8 S100A9 S100B S1PR1 S1PR2 SAA1 SAG SALL1 SALL4 SAMD12 SAMD9 SAMD9L SAMHD1 SAR1A SAR1B SASS6 SATB2 SBDS SCAP SCARB1 SCARB2 SCARF1 SCARF2 SCG2 SCGB1A1 SCN1A SCN4A SCO2 SCT SCYL2 SDC1 SDHA SDHAF2 SDHB SDHD SDR9C7 SEC23B SEC24B SEL1L SELE SELENON SELL SELP SELPLG SEMA3A SEMA3C SEMA7A SEPSECS SEPTIN9 SERAC1 SERPINA1 SERPINA3 SERPINA5 SERPINA7 SERPINB5 SERPINC1 SERPINE1 SERPINF1 SERPINF2 SERPINH1 SETBP1 SETD2 SETX SF1 SF3B2 SFMBT2 SFRP1 SFRP2 SFRP4 SGCA SGCB SGCD SGCG SGMS2 SGSH SH2B3 SH3PXD2B SHBG SHH SHOX2 SHROOM3 SI SIL1 SIRT1 SIRT3 SIRT6 SKIC2 SKIC3 SLC10A2 SLC10A7 SLC12A1 SLC12A2 SLC12A3 SLC16A1 SLC17A5 SLC18A3 SLC19A1 SLC1A2 SLC1A5 SLC20A1 SLC24A3 SLC25A1 SLC25A13 SLC25A38 SLC26A1 SLC26A2 SLC29A3 SLC2A1 SLC2A10 SLC2A11 SLC2A3 SLC2A4 SLC30A1 SLC30A2 SLC31A1 SLC34A1 SLC34A2 SLC37A4 SLC39A14 SLC39A8 SLC4A4 SLC5A2 SLC5A7 SLC67A1 SLC6A4 SLC7A11 SLC7A5 SLC8A1 SLC9A3 SLCO2A1 SLPI SMAD1 SMAD2 SMAD3 SMAD4 SMAD5 SMAD6 SMAD7 SMAD9 SMARCA2 SMARCA4 SMARCAL1 SMARCD1 SMC1A SMC3 SMG8 SMG9 SMN1 SMN2 SMO SMOC1 SMOC2 SMPD1 SMPD2 SMPD3 SMYD1 SNAP25 SNAP29 SNCA SNCAIP SNRNP200 SNRPA SNRPE SNU13 SNX14 SOAT1 SOCS3 SOD1 SOD2 SOD3 SORL1 SOST SOX10 SOX11 SOX4 SOX5 SOX6 SOX9 SP1 SP7 SPAG8 SPAM1 SPARC SPAST SPEN SPG7 SPHK1 SPIN4 SPMIP6 SPP1 SPRY2 SPTAN1 SPTB SPTBN1 SPTLC1 SQSTM1 SRC SRCAP SRD5A1 SREBF1 SREBF2 SRGAP2 SRP19 SRP54 SRP72 SRPRA SRR SRRT SRSF2 SRY SSR1 SST ST18 ST3GAL4 STAMBP STAR STAT1 STAT3 STAT5A STING1 STK17A STMN2 STN1 STPG2 STS STX6 STXBP1 SUCLA2 SUCLG1 SULF1 SULT1A3 SUMF1 SUPT20H SUV39H1 SUZ12 SWT1 SYN3 SYNE1 SYNE2 SYNE3 SYT1 TAC1 TACR1 TACR3 TAF6 TAGLN TANK TBC1D20 TBC1D24 TBK1 TBX1 TBX15 TBX20 TBX4 TBX5 TCF4 TCF7 TCIRG1 TCL1A TCOF1 TEK TEN1 TERF1 TERF2 TERT TET1 TET2 TET3 TF TFAP2A TFEB TFPI TFRC TG TGFA TGFB1 TGFB2 TGFB3 TGFBR1 TGFBR2 TGFBR3 TGIF1 TGM2 TGOLN2 THBD THBS1 THBS3 THPO THRA THSD4 THY1 TIAM1 TIMP1 TIMP2 TIMP3 TIMP4 TINF2 TK1 TLDC2 TLE1 TLE5 TLL1 TLN2 TLR2 TLR3 TLR4 TLR9 TM2D3 TMED2 TMEM11 TMEM126B TMEM165 TMEM182 TMEM216 TMEM222 TMEM237 TMEM263 TMEM38B TMEM43 TMEM67 TMEM70 TNC TNF TNFAIP2 TNFAIP3 TNFAIP8 TNFRSF10A TNFRSF10D TNFRSF11A TNFRSF11B TNFRSF1A TNFRSF1B TNFRSF9 TNFSF10 TNFSF11 TNFSF12 TNFSF13B TNFSF15 TNFSF4 TNKS TNKS2 TNN TNNI1 TNNI2 TNNT1 TNNT2 TNXB TOB1 TOE1 TONSL TOPBP1 TP53 TPM1 TPM2 TPM3 TPO TPP1 TRADD TRAF1 TRAF2 TRAF6 TRAIP TRANK1 TRAPPC10 TRAPPC11 TRAPPC12 TRAPPC9 TREM2 TREX1 TRH TRIB2 TRIM32 TRIM8 TRIML2 TRIP11 TRIP4 TRIT1 TRPA1 TRPC1 TRPC3 TRPC6 TRPM6 TRPM8 TRPS1 TRPV1 TRPV4 TRPV5 TRPV6 TSC1 TSEN34 TSHR TSPAN12 TSPAN2 TSR2 TTC7A TTC7B TTN TTR TUBA1A TUBA4A TUBA8 TUBB2B TUBB3 TUG1 TUT4 TWIST1 TWIST2 TWNK TYMS TYROBP UAP1 UBA5 UBE2I UBE2O UBE3C UBXN4 UCP2 UFC1 UFD1 UFL1 UFM1 UFSP1 UFSP2 UGCG UGT1A1 UGT3A2 UHRF1 ULK1 UMOD UNC45A USF3 USH2A USP18 USP2 USP4 UTP23 UTP4 UTRN UTS2 VAPB VASH1 VASP VCAM1 VCAN VCL VCP VDR VEGFA VEGFB VEGFC VGLL4 VIL1 VIM VIP VKORC1 VLDLR VPS13D VPS33A VPS35 VPS37A VSIR VSX1 VTCN1 VTN VWF WDHD1 WDPCP WDR19 WDR35 WDR62 WHRN WIF1 WLS WNT1 WNT10A WNT10B WNT11 WNT16 WNT3 WNT3A WNT4 WNT5A WNT5B WNT6 WNT7A WNT9A WRN WT1 WWOX XBP1 XDH XIAP XPO1 XPR1 XRCC5 XRCC6 XRN1 XYLT1 YTHDC2 YY1 ZCCHC8 ZEB1 ZEB2 ZFPM2 ZHX1 ZHX3 ZMPSTE24 ZMYND10 ZMYND11 ZNF326 ZNF335 ZNF346 ZNF469 ZNF619 ZNF621 ZNF713 ZNHIT1 ZP2 ZYX
